Paper: PMC9205872
Gene lists read by software from the paper's tables and supplementary files (Rummagene). Names were converted to human gene symbols, whatever the organism studied; row order is not kept.

Column: 41525_2022_Article_308.nxml--Gene
Caption: exonic and splicing variants with a frequency lower or equal to 1% in gnomAD (v**2**)  Missense variants identified in Probands 1 and 2SLC34A1aEPHX1aKIF11PKP3LIMS2USP3POLR3CaATP6AP1aCFBaMUC16TLE2ZC3H3C16orf92MAGEC1CCNQCHD1L
Genes (11): CCNQ ZC3H3 MUC16 MAGEC1 LIMS2 FIMP1 CHD1L PKP3 KIF11 TLE2 USP3

Column: 41525_2022_308_MOESM4_ESM.xlsx-Supplementary_Table_3-Unnamed_2
Caption: neutrophil counts and decreased lymphocyte counts through gene expression, we conducted Mendelian randomization (MR) studies**3**  Data Set 3
Genes (37): KIF22 PAGR1 ZG16 SULT1A4 MAZ BOLA2 BOLA2-SMG1P6 PPP4C NPIPB11 SLX1A NPIPB13 SULT1A3 ASPHD1 TLCD3B ALDOA MVP DOC2A FIMP1 CDIPT SLX1B TAOK2 HIRIP3 TMEM219 MAPK3 CORO1A TBX6 NPIPB12 INO80E YPEL3 BOLA2B KCTD13 SEZ6L2 QPRT C16orf54 PRRT2 SPN GDPD3

Column: 41525_2022_308_MOESM3_ESM.xlsx-Supplementary_Table_2-Supplementary_Table_2_List_of_730_genes_associated_with_cytopenia_See_main_text_for_details
Caption: exonic and splicing variants with a frequency lower or equal to 1% in gnomAD (v**2**)  Data Set 2
Genes (720): MALT1 TNIP1 TPI1 HBB SLC11A2 CLCN7 PSENEN B2M VPS33A RIPK1 ATP6AP1 SBDS COL7A1 SPPL2A CTSC SAMD9 CASP8 RET TICAM1 HBA2 NBAS ERCC6L2 ADA TBL1XR1 TNFSF13 IL6R SASH3 FMO3 JAK2 RPS20 JAGN1 GSR RPL35 AIRE ETV6 C1R PRKDC NFE2L2 CARD9 TUBB1 RPL35A SLC35C1 UBE2A ARPC1B MR1 CFTR SETBP1 ITCH CUX1 CIITA RPL19 DHFR CD4 MCM10 ICOS SPTA1 LIG1 C8G FCGR3B SLFN14 TCF3 LIX1L C4A UNG TCN2 RAD50 C1S MPIG6B IL1RN FAS TFR2 TOP2B SPINK5 FERMT3 ELANE PSMB8 ERCC2 STAT5B SLC13A4 IL36RN CBLB SH3BP1 DKC1 SNX10 PRIM1 PRDX1 CUBN STAT3 WAS TOM1 NOS2 GNE ITGB2 STXBP2 IKZF1 STK4 IL12B CTC1 ZFP36 FAAP24 RAG1 MS4A1 UBA1 CEBPA POLD1 KLF1 EZH2 RPL18 ADAMTS13 WT1 BRCA1 PSTPIP1 LYST IGLL1 JAK1 DOCK2 GATA2 EFL1 GTF2E2 ASXL1 FANCC MCM4 CFHR4 BCL11B ZC3HC1 CCBE1 ZNFX1 NUMA1 CD40 ATRX GNAS MASP1 XK TDP2 IL2RA POLR3A POLE2 ERCC4 SEC23B MYD88 PNP PIK3CG RAB27A U2AF1 SERPING1 KIT NFKBIA PARP1 AMN BLOC1S6 STN1 FUT8 CEBPE SMC3 DBR1 NFAT5 RPL11 UNC119 FADD WIPF1 MSH6 CD3D IRF7 PSEN1 CSF2RB DDX41 TCIRG1 POLA1 PIAS3 ITGA2B MPEG1 FBF1 MTHFD1 NCF2 SLC7A7 LAT SP110 GCLC RUNX1 TET2 PLEKHM1 RNASEH2C ABCG8 LCP2 SAMD3 MYSM1 RPS28 RPS10 NOD2 LMBRD1 TMC6 GIMAP6 MRTFA PARN MAP3K14 ITK IRF1 KMT2A DCLRE1B DNAJC21 EPO IRF9 MTR EXTL3 TBX21 PSMB10 FBXL4 MTRR BLNK GPX1 CDC42 TNFAIP3 IL10 EPG5 SART3 SF3B1 ABL1 KIF23 OSTM1 TTC7A CD70 RPL31 PTPRC POU2AF1 ZBTB16 PRKAR1A ELF4 UBE2T SYK FLI1 F12 IFNGR2 ANK1 TRAF3IP2 CD3E PEPD NOTCH1 POLD2 CDAN1 IL12RB2 GP1BA TMC8 CR2 PIGA SLC34A1 LRRC8A RPL15 NLRC4 PSMB4 IL17RC CSF3R RAP1B RNASEH2A IL12RB1 AICDA VPS13B KRAS FNIP1 MAGT1 APOL1 AP3D1 ZNF34 SKIC3 CD40LG DNASE1L3 NHP2 CBL HRAS GATA1 NCOR2 ATG4A ARHGEF1 BCOR CD46 IDH1 OTULIN FCHO1 TNFRSF13B FAT4 TREX1 TGFB1 HAVCR2 PRKCD ACP5 IL17F RPSA RBM8A TGFBR2 PTPN22 TMPRSS6 KDSR IL6ST IKBKG SMC1A IKBKB CD247 RARA SRP54 TNFRSF13C ANKRD26 MAP1LC3B2 RNF168 FCGR3A IL23R MICA KMT2D FPR1 MDM4 SRSF2 CD59 HJV SOCS1 DNMT3A IL22 IL23A COG4 PAX1 IL2RG PRF1 ACTN1 FOXN1 CFD RPL5 PIK3CD STIM1 TLR3 MMAA IFNAR2 DNASE2 RELA SLX4 CYBC1 TSR2 IFNAR1 CDIN1 C1QA FANCI PLCG2 DEF6 SRC SLC46A1 TRIM22 TLR8 FDX2 CDCA7 WDR1 GPI PUS1 C8B RHOH TF EPHX1 RBCK1 IL10RB RPS19 SEMA3E PRKG1 EPB41 ALDOA MMUT ANKRD34A IL10RA IL31RA TERT BTK SLC25A38 TONSL BLM CYBA MSN NOP10 RPL9 TPP2 RTEL1 MASP2 ODC1 COX4I2 STAT1 COPA TXNIP TSPAN14 NFKB1 ERBIN IL17RA AP3B1 HYOU1 HAX1 CD27 CTNNBL1 SMARCAL1 POMP MPO SLC2A1 MBL2 TYK2 RPL27 FANCF ALAS2 ZRSR2 RPL13 C9 FLT3 MASTL MEFV YARS2 HK1 CTLA4 ADA2 HEPH CFHR3 IVNS1ABP TGFBR1 LSM11 MYH9 XIAP IL7R PEX11B BAAT STAT2 NPC1 CXCR4 NUDT1 HBG1 PFKM NCSTN SLC4A1 ANAPC1 PTPN2 AK1 TFRC C8A HMOX1 DOCK8 FLNA G6PD MMAB DIPK2B EPCAM STAT4 RPL26 FCGRT FANCG SLC35A1 RELB GP1BB TUBGCP3 RPS29 EPB42 CD55 MECOM IL18BP NT5C3A IRF8 RAG2 PTPN11 MED13L COLEC11 STAT5A NPM1 USB1 C3 FANCM ABCG5 VPS45 NLRP1 PCCA HPS4 CYBB CFP MRE11 CFHR5 UNC93B1 PSMA3 NHEJ1 DNMT3B NSMCE3 IFIH1 BRCA2 ACSL6 DIAPH1 FERMT1 GLRX5 FYB1 RAD51C PIK3R1 ACTB NCKAP1L CFHR2 FIBP PSMG2 POLR3GL TINF2 CFHR1 FBXW7 NLRP3 CD79B FOXM1 NFKBID STXBP3 RELN FASLG NCF1 IRF4 CASP10 FANCA CD81 C1QC RC3H1 THPO PMS2 RFXAP RAD21 SLC9A3 IL21R STAG2 HELLS ADAM17 STX11 BRIP1 BACH2 IDH2 RPS24 BCORL1 RPS14 ITPKB HBA1 TNFRSF4 WRAP53 FANCD2 IL21 NCF4 LCK NBN TAPBP TP53 IFNGR1 BCL10 SEC61A1 ZBTB24 LYZ SMARCD2 SAMD9L C1QB TNFSF12 TNFSF11 NFKB2 CSF2RA LIG4 CFH IRAK1 FANCL RPS7 IL17A SRP72 TLR7 GINS1 LRBA CFB HOXA11 GFI1 TBX1 TAP2 ALPI MYO5B PDGFRA OAS1 HPS6 NLRP12 ZNF341 ENO1 CD36 RPS17 TARS1 CTPS1 LAMTOR2 CHD7 RFX5 IL18 RFXANK MVK TNFRSF11A RPS15A RHAG CNBP EIF2AK3 VWF TRNT1 UNC13D CIB1 SLC37A4 POLR3C ICOSLG SLC39A7 THBD ISG15 ITGAM RECQL4 IL6 ARHGAP26 PALB2 GSS GTF2H5 PHF6 PSMB9 IL2RB FANCB ABI3 HTRA2 SH2D1A RASGRP1 ITGB3 ADAR PKLR STING1 TNFRSF9 AK2 G6PC3 JAK3 CD19 FCGR2B PIGT MTPAP USP18 ZAP70 RORC HPS1 C4B NBEAL2 LPIN2 PGM3 MPI FANCE C7 SH3BP2 C5 FBRS NF1 TRAF3 TNFRSF1A ABCB7 CBLC FCN3 SGPL1 ANKRD35 HBD MAD2L2 POLE DCLRE1C UROS IRAK4 CD8A RPS27 ITGA10 TBK1 GIMAP5 PTEN HBG2 C2 PIEZO1 CALR SPTB LBR ABCD4 CLPB CYCS CARMIL2 IRF3 ORAI1 MAPK8 CORO1A PACS2 MPL SAMHD1 RAC2 FOXP3 SKIC2 RNASEH2B FCGR1A NRAS IFNG IRF2BP2 MMACHC INO80 MOGS BRAF REL CD3G MPLKIP RNF31 CARD11 SLC19A2 FPR2 C6 RPS26 AGA PCCB GAD1 AP1S3 IL37 SLC29A3 GUCY2C ACD ERCC3 RHOG TIRAP CARD14 POLR3F ACKR1 FPR3 RNF113A CDKN2A SH3KBP1 KDM6A GP9 FCGR2A RANBP2 CFI CD79A TAP1 ATM

Column: 41525_2022_308_MOESM5_ESM.xlsx-Supplementary_Table_4-Unnamed_1
Caption: Among 82 genes within the 16p11.2 interval (Ensembl genes annotated in the interval hg38_chr16: 29303**4**)  Data Set 4
Genes (6): YPEL3 NPIPB12 KIF22 HIRIP3 PPP4C CORO1A

Column: 41525_2022_308_MOESM5_ESM.xlsx-Supplementary_Table_4-Unnamed_2
Caption: Among 82 genes within the 16p11.2 interval (Ensembl genes annotated in the interval hg38_chr16: 29303**4**)  Data Set 4
Genes (7): HIRIP3 YPEL3 KIF22 BOLA2-SMG1P6 CORO1A NPIPB12 PPP4C
